Paper: PMC8050388 (part 2 of 4)
Gene lists read by software from the paper's tables and supplementary files (Rummagene). Names were converted to human gene symbols, whatever the organism studied; row order is not kept.

Column: mmc3.xlsx-DEP_in_0_1_uM_FBS-Unnamed_3
Genes (712): ABCE1, ACAD9, ACIN1, ACLY, ACO1, ACO2, ACOX3, ACTB, ACTG1, ACTN1, ADAR, ADD3, AFDN, AGFG1, AGK, AGRN, AHDC1, AHNAK2, AIFM1, AIP, AJUBA, AKAP12, AKAP13, ALB, ALDH18A1, ALDH2, ALDH3B1, ALDOA, ANK1, ANTXR1, ANTXR2, ANXA5, ANXA6, AP1G1, AP2A1, APEH, APEX1, APOA1, APRT, ARAP1, ARCN1, ARFIP1, ARHGAP17, ARHGAP29, ARHGEF1, ARHGEF12, ARHGEF17, ARVCF, ASMTL, ATAD1, ATAD2, ATAD5, ATG5, ATM, ATP1A1, ATP5F1A, ATP5F1B, ATP5F1C, ATP5F1D, ATP6V1G1, ATXN2L, BAIAP2L1, BAK1, BASP1, BCAT2, BCLAF1, BOD1, BOD1L1, BOP1, BPHL, BRAT1, BRIX1, BTF3, C1QBP, C5orf22, CAD, CALU, CAMK1, CAMK1G, CAND1, CANX, CAPN1, CASP1, CASP4, CASP8AP2, CAST, CAVIN2, CBX5, CC2D1A, CCAR2, CCN2, CCT3, CCT8, CD2AP, CDC42, CDH2, CDIPT, CDK14, CDK5RAP2, CDK6, CDKAL1, CDKN1A, CDKN1B, CDV3, CEMIP, CENPC, CEP250, CEP43, CEP55, CES2, CFL1, CHD9, CHEK1, CHERP, CIT, CLCC1, CLIC4, CLU, CMBL, CNBP, CNN3, CNOT1, CNTNAP1, COG8, COL15A1, COL18A1, COL1A1, COL3A1, COL4A1, COL4A2, COL5A1, COL6A1, COL6A2, COL6A3, COPA, CPA4, CPNE1, CRIM1, CRIP2, CROCC, CRYBG1, CRYL1, CSRP1, CSTB, CTC1, CTHRC1, CTNNA1, CTR9, CUL5, CUL9, CYFIP2, CYP20A1, CYRIB, DAB2, DBN1, DCP1B, DDB2, DDX1, DDX51, DDX6, DENND3, DGKA, DHX15, DHX9, DIAPH1, DIAPH3, DIP2B, DLAT, DNAJA2, DNAJC13, DNM1, DNM1L, DNM2, DNMT1, DNPEP, DNTTIP2, DOCK5, DOK1, DPP3, DPYD, DST, DSTN, DUSP4, EAF1, EEA1, EEF1A1, EFL1, EFTUD2, EHBP1L1, EHD2, EHMT1, EIF3B, EIF3D, EIF4G1, EIF4G3, EIF6, ELAVL1, ELOA, EMC3, EMILIN1, EML4, ENAH, ENDOD1, ENG, ENO1, ENO2, EPG5, EPHB2, EPHX1, EPPK1, EPRS1, EPS8L2, ERCC2, ERLIN2, ERRFI1, ETS1, EXOSC10, F11R, FAM168A, FANCD2, FBN1, FBXO22, FCGRT, FDXR, FERMT2, FH, FHL2, FLYWCH2, FMN1, FN1, FNDC3B, FOSL1, FRYL, FSCN1, FST, FTL, FTSJ3, FUBP3, FUCA1, FUS, FXR1, GANAB, GANC, GBA1, GBF1, GDF15, GDI1, GDI2, GEMIN5, GLG1, GOLGB1, GOLIM4, GPI, GPRC5A, GPSM1, GPX1, GRAMD1B, GRHPR, GRSF1, GRWD1, GSN, GSTA4, GSTO1, GYG1, H1-3, H1-5, H4C9, HADHB, HAS2, HAUS6, HBA1, HDGF, HEATR6, HELLS, HERC4, HEXA, HGS, HNRNPA2B1, HNRNPD, HNRNPK, HNRNPM, HOOK1, HPS5, HSD17B10, HSP90AB1, HSPA4L, HSPA8, HSPA9, HSPD1, HTRA1, HYOU1, IARS2, ID1, IDH1, IFI16, IFIH1, IFIT2, IGF1R, IGF2R, ILF2, ILF3, IMPDH2, INF2, INTS8, IPO4, IQGAP3, IRF2BP1, IRGQ, IRS1, ISY1, ISYNA1, ITGA1, ITGA2, ITGB1, ITGB4, ITIH3, ITPR3, ITSN1, JPT1, JUN, KCNAB1, KCNMA1, KDM1A, KIF4A, KIRREL1, KLHL36, KPTN, KRT9, LACC1, LAMA5, LAMB1, LAMB2, LIMA1, LMAN1, LOXL2, LOXL3, LRP1, LRRC59, LTA4H, LTBP1, LYAR, LYPLAL1, M6PR, MACF1, MAP1A, MAP4K3, MAP7D1, MAPRE3, MAT2A, MATR3, MCCC2, MCM6, MDH1, MDN1, MED1, MED13, MED13L, MED23, MELTF, METTL1, MICAL2, MICALL1, MKI67, MME, MMP2, MMS19, MON1B, MPI, MRC2, MRPL17, MRPS34, MSH2, MSRB2, MT-CO2, MTDH, MTMR1, MTOR, MTPAP, MVP, MYBBP1A, MYD88, MYH10, MYO10, NAB2, NAT10, NAV2, NAXD, NBEAL2, NCAM1, NCAPD2, NCAPG, NCKAP1, NCOR2, NCSTN, NDC80, NDUFA10, NDUFA13, NES, NEU3, NF1, NLRP10, NOC3L, NOL6, NOL9, NONO, NOP56, NPEPPS, NPM1, NPR3, NRP1, NSUN2, NT5E, NUCB1, NUCLEOLIN, NUDT12, NUDT5, NUF2, NUMA1, NUP107, NUP214, NUP85, NUSAP1, NXN, OCLN, OGDH, OPA1, OSBPL3, P3H3, P4HA3, PAICS, PALM2AKAP2, PAPPA, PAPSS2, PCBP1, PCDH10, PDCD4, PDCD6IP, PDE3A, PDIA4, PDLIM1, PDLIM5, PEX1, PEX3, PEX6, PFN1, PGD, PIEZO1, PITRM1, PKN1, PLAT, PLCB3, PLCD3, PLD3, PLEKHG4, PLIN2, PLIN3, PLK1, PLTP, PLXNA1, PLXNA2, PLXNB1, PML, PNPLA2, PNPLA6, PNPO, POGZ, POLA1, POLD1, POLR2C, POMGNT1, POSTN, PPFIBP1, PPIA, PPL, PPP1CB, PPP1R12C, PPP1R18, PPP2R2A, PPP2R5E, PPP6R2, PRDX6, PREP, PREPL, PRIM2, PRKAR2A, PRKCD, PROCR, PRPF3, PRPF8, PRRC1, PRRC2A, PRRX1, PSAP, PSMA1, PSMA4, PSMB5, PSMC1, PSMC3, PSMD1, PSTPIP2, PTBP1, PTGR1, PXN, PYGL, QARS1, QPRT, QSER1, QTRT2, RAB11FIP1, RAB11FIP5, RAB7A, RAD9A, RANGAP1, RAPH1, RARS1, RASSF1, RAVER1, RBM14, RBM25, RBM27, RBM3, RCC1, RCN1, RETSAT, REXO2, RHOT2, RIC8A, ROBO1, RPE, RPL15, RPL23A, RPL28, RPL3, RPL35A, RPL4, RPL8, RPL9, RPLP0, RPS11, RPS2, RRAD, RRBP1, RRM1, RRM2B, RRP12, RSL1D1, RTN4, RUFY3, S100A11, SACM1L, SACS, SAMD4A, SAMD9, SAMHD1, SCAF1, SCAMP3, SCD, SCG2, SCRIB, SCRN2, SCYL1, SDCBP, SEC24B, SEC31A, SELENOO, SEMA7A, SEPTIN9, SERBP1, SERPINB7, SERPINE1, SERPINE2, SERPINH1, SETD3, SF1, SF3B2, SF3B3, SFPQ, SKA1, SKIC2, SKIC3, SKP1, SLC27A1, SLC2A1, SLC38A10, SLC38A2, SLC4A2, SLC7A11, SLC9A1, SLIT2, SMAD3, SMAD4, SMARCC1, SMC1A, SMC2, SMC4, SNRNP200, SNRNP40, SNRPA1, SNRPD1, SNX17, SPATS2, SPDL1, SPHK1, SPRY4, SRA1, SRCAP, SRRM2, ST6GALNAC3, STAG1, STAG2, STARD13, STAT1, STAU1, STK17A, STRAP, STRN, SUB1, SUPT16H, SYNCRIP, SYNE2, SYNPO2, SYT1, TACC2, TBC1D2, TBC1D2B, TBC1D5, TBCD, TBL3, TCAF1, TFPI2, TGFBI, THBS1, TIGAR, TJP1, TLN2, TM9SF3, TMEM200A, TMTC3, TNC, TNFRSF11B, TNS2, TP53, TP53I3, TPM4, TPP1, TPP2, TRA2B, TRAPPC14, TRIM28, TRIO, TRIP12, TRIR, TRMT1L, TRRAP, TSLIG3A, TSPAN10, TTC28, TUFM, TUFT1, TXNDC12, TXNIP, TXNRD1, TYMS, U2SURP, UBA6, UBE2C, UBE2O, UBE4B, UBR3, UBR4, UBXN4, UFD1, UHRF1, UPF1, UQCRC2, USO1, USP11, USP14, USP24, USP39, USP4, USP7, UTP18, VAPA, VAT1, VCAN, VDAC1, VEGFC, VPS13D, VPS35, VPS51, WDHD1, WDR1, WDR3, WDR43, WDR7, WEE1, WIZ, WNK4, WWP2, XPC, XPNPEP1, XYLT1, ZC3H14, ZFP36L1, ZFR, ZKSCAN1, ZNF185, ZNF217, ZNF598, ZNF638, ZNFX1

Column: mmc3.xlsx-DE_phospho_1_uM_starvation-Unnamed_4
Genes (2428): AAGAB, AAK1, AASDHPPT, AATF, ABCD3, ABCF1, ABCF3, ABI1, ABL1, ABLIM1, ACACA, ACAP2, ACBD5, ACIN1, ACTR8, ADAM10, ADAM17, ADAM9, ADAR, ADAT1, ADCY7, ADCY9, ADD1, ADD3, ADGRA2, ADGRG6, ADISSP, ADNP, AEBP2, AFAP1, AFDN, AFF4, AFTPH, AGAP3, AGFG1, AGPS, AGTRAP, AHCTF1, AHNAK, AHNAK2, AIMP1, AJUBA, AKAP1, AKAP10, AKAP11, AKAP12, AKAP13, AKAP17A, AKAP5, AKAP8, AKAP9, AKIRIN2, AKT1S1, AKT2, AKT3, AKTIP, ALKBH5, ALPK2, AMFR, AMMECR1L, AMOT, AMOTL1, AMPD3, ANK3, ANKHD1, ANKRD11, ANKRD17, ANKRD27, ANKRD50, ANKS1A, ANKZF1, ANLN, ANP32A, ANP32B, ANTXR1, ANTXR2, ANXA1, ANXA2, AP1AR, AP1M1, AP2A1, AP2M1, AP3D1, APBA1, APBB1, APBB1IP, APBB2, APC, APLP2, APOOL, AQR, AR, ARAF, ARAP1, ARFGAP1, ARFGAP2, ARFGAP3, ARFGEF1, ARFGEF2, ARHGAP10, ARHGAP11A, ARHGAP12, ARHGAP17, ARHGAP18, ARHGAP21, ARHGAP23, ARHGAP24, ARHGAP26, ARHGAP29, ARHGAP31, ARHGAP35, ARHGAP5, ARHGDIA, ARHGEF11, ARHGEF17, ARHGEF18, ARHGEF2, ARHGEF25, ARHGEF28, ARHGEF40, ARHGEF5, ARHGEF7, ARID1B, ARID3A, ARID5A, ARID5B, ARIH2, ARK2N, ARL6IP4, ARL6IP6, ARLN, ARMC10, ARPC1B, ARPC5L, ARVCF, ASAP1, ASCC3, ASF1A, ASF1B, ASPM, ASPSCR1, ATAD2, ATAD3A, ATAD5, ATF1, ATF2, ATF7, ATF7IP, ATL2, ATL3, ATM, ATP10D, ATP11B, ATP11C, ATP13A1, ATP13A2, ATP1A1, ATP2B4, ATP6V0A2, ATP7A, ATR, ATRIP, ATRX, ATXN10, ATXN1L, ATXN2, ATXN2L, ATXN7L3, AXL, BABAM1, BACC1, BACH1, BAD, BAG1, BAG3, BAG6, BAHCC1, BAP1, BARD1, BAZ1A, BAZ1B, BAZ2A, BBX, BCAR1, BCAR3, BCAS3, BCKDHA, BCL2L12, BCL6, BCL9, BCL9L, BCLAF1, BCLAF3, BCORL1, BCR, BICC1, BICD1, BICD2, BIRC6, BLM, BLTP1, BLTP2, BLTP3B, BMP2K, BMS1, BNC2, BNIP2, BNIP5, BOD1L1, BOP1, BORCS6, BORCS7, BPHL, BPTF, BRAF, BRAP, BRAT1, BRCA1, BRCA2, BRD2, BRD3, BRD7, BRD8, BRF1, BRI3, BRIP1, BRMS1L, BRPF1, BSDC1, BSG, BTAF1, BTF3, BUB1, BUB1B, BUD13, BZW1, C11orf96, C12orf75, C18orf54, C19orf53, C1QBP, C1orf198, C1orf21, C1orf35, C2CD2L, C2CD5, C5orf15, C8orf33, C8orf88, C9orf40, CABLES1, CACTIN, CAD, CALCOCO2, CALD1, CALU, CAMK1, CAMK2D, CAMK2G, CAMSAP1, CAMSAP2, CAP1, CAPN1, CAPNS1, CAPRIN1, CARHSP1, CARMIL1, CASK, CASP2, CASP7, CASP8, CASP8AP2, CAST, CAV1, CAV2, CAVIN1, CAVIN3, CBARP, CBFA2T2, CBLL1, CBS, CBX1, CBX3, CBX5, CBX8, CC2D1A, CC2D2A, CCAR2, CCDC102A, CCDC124, CCDC43, CCDC6, CCDC82, CCDC85C, CCDC86, CCDC88A, CCDC9, CCDC91, CCDC93, CCM2, CCNB2, CCNE1, CCNL1, CCNT1, CCNY, CCNYL1, CCP110, CD2, CD274, CD2AP, CD2BP2, CD44, CD46, CD59, CD81, CD99, CDAN1, CDC20, CDC25B, CDC25C, CDC27, CDC37, CDC42BPA, CDC42BPB, CDC42EP1, CDC42EP3, CDC42EP4, CDC50A, CDC5L, CDC6, CDCA2, CDCA5, CDH2, CDK11B, CDK12, CDK13, CDK14, CDK16, CDK17, CDK5RAP2, CDKN2AIP, CDR2L, CDV3, CDYL, CEBPB, CEMIP2, CENPC, CENPE, CENPF, CENPT, CENPU, CEP112, CEP120, CEP128, CEP131, CEP152, CEP162, CEP170, CEP170B, CEP192, CEP250, CEP55, CEP57, CEP68, CEP76, CEP78, CEP95, CERT1, CETN2, CFDP1, CFL1, CHAF1A, CHAMP1, CHCHD3, CHD1, CHD1L, CHD2, CHD3, CHD4, CHD6, CHD7, CHD8, CHD9, CHEK1, CHEK2, CHLSN, CHN1, CHORDC1, CIAO1, CIC, CIRBP, CIT, CIZ1, CKAP2, CKAP4, CLASP1, CLASP2, CLASRP, CLCC1, CLCN2, CLDN12, CLEC16A, CLIC2, CLIC4, CLINT1, CLIP1, CLIP2, CLN6, CLPTM1L, CLSPN, CLTA, CLTC, CMTM4, CMTM6, CNBP, CNOT1, CNOT12, CNP, COA6, COASY, COBLL1, COIL, COPA, COPB2, COPE, COPRS, COPS3, CORO7, COX4I1, CPAP, CPD, CPSF1, CPSF4, CPSF7, CREBBP, CRIM1, CRIP2, CRIPT, CRTC1, CRTC2, CRTC3, CRYBG1, CRYBG3, CSDE1, CSNK1A1, CSNK2B, CSPP1, CSRP1, CTDSPL2, CTHRC1, CTIF, CTNNA1, CTNNAL1, CTNNB1, CTNND1, CTR9, CTTN, CTTNBP2NL, CTU2, CUEDC1, CUL4A, CUL4B, CUX1, CWC15, CWF19L2, CYB5R1, CYB5R3, CYBRD1, DAAM1, DAB2, DAB2IP, DAG1, DAGLB, DAP, DAP3, DAXX, DBF4, DBN1, DBNL, DCAF10, DCAF12, DCBLD1, DCBLD2, DCLK2, DCLRE1A, DCTN1, DCUN1D4, DDA1, DDB2, DDR2, DDX1, DDX10, DDX11, DDX20, DDX21, DDX24, DDX28, DDX31, DDX39B, DDX3X, DDX41, DDX42, DDX46, DDX5, DDX50, DEAF1, DEK, DEMA1, DENND1A, DENND2B, DENND4C, DENND5A, DENR, DEPDC7, DERL1, DFFA, DGKB, DGKD, DHRS7C, DHX40, DHX57, DHX9, DIAPH3, DIDO1, DIP2B, DIS3L2, DISP1, DKC1, DLG1, DLG5, DLGAP4, DMXL1, DNAAF2, DNAJA2, DNAJB1, DNAJB5, DNAJC1, DNAJC2, DNAJC8, DNAJC9, DNM1L, DNM2, DNMBP, DNMT1, DNTTIP2, DOCK10, DOCK11, DOCK4, DOCK5, DOCK6, DOCK7, DOCK9, DOK1, DOP1B, DOT1L, DPF2, DPYD, DPYSL2, DPYSL3, DSE, DSN1, DST, DTL, DTX2, DUSP11, DUSP16, DUT, DVL3, DYNC1H1, DYNC1LI1, DYNC1LI2, DYNC2I1, DZIP1, E2F2, E2F3, E2F7, EAF1, EBAG9, EBNA1BP2, ECE1, EDC4, EDF1, EEA1, EEF1B2, EEF1D, EEF2, EEF2K, EEIG2, EEPD1, EFHD2, EFR3B, EFTUD2, EGFR, EHBP1, EHBP1L1, EHD2, EHD4, EHMT2, EI24, EIF2A, EIF2AK3, EIF2B5, EIF3E, EIF4B, EIF4E2, EIF4EBP1, EIF4EBP2, EIF4G1, EIF4G2, EIF4G3, EIF4H, EIF5B, EIF6, ELAC2, ELAVL1, ELF4, ELL2, ELOA, ELOVL5, ELP1, ELP4, EMD, EME1, EMG1, EML3, EML4, ENAH, ENC1, ENSA, ENTR1, EP300, EP400, EPB41, EPB41L1, EPB41L2, EPB41L5, EPC1, EPCAM, EPHA2, EPHB2, EPN1, EPRS1, EPS15, EPS15L1, EPS8, ERBIN, ERC1, ERCC6, ERCC6L, ERCC6L2, ERF, ERGIC3, ESCO1, ESCO2, ESF1, ESPL1, ESS2, ESYT1, ESYT2, ETAA1, ETV3, ETV6, EVA1A, EVI2B, EVL, EXO1, EXOC4, EXOSC10, EXOSC9, EYA3, F11R, F2R, F3, FAM110B, FAM114A1, FAM114A2, FAM117A, FAM131B, FAM161A, FAM169A, FAM171A1, FAM171A2, FAM171B, FAM219B, FAM76A, FAM76B, FAM8A1, FAN1, FANCD2, FARP1, FARP2, FAS, FASN, FAT4, FBLIM1, FBRSL1, FBXO10, FBXO38, FBXO42, FBXO44, FEN1, FER1L6, FERMT2, FGD1, FGD6, FHIP1B, FHOD1, FHOD3, FILIP1L, FKBP15, FKBP5, FKBP8, FLG, FLII, FLNA, FLNB, FLNC, FLVCR1, FMN1, FMN2, FMNL2, FMNL3, FNBP1L, FNBP4, FNDC3A, FOSL1, FOSL2, FOXJ2, FOXK2, FOXM1, FOXO3, FOXP1, FOXP4, FRA10AC1, FRMD4A, FRMD5, FRMD8, FRS2, FRYL, FSAF1, FSCN1, FSIP1, FTO, FTSJ1, FUBP1, FUBP3, FUS, FXR2, FYN, FZD6, FZR1, G3BP1, G6PD, GAB1, GAB2, GALNT2, GALNT5, GANAB, GANC, GAPVD1, GART, GATAD2A, GBF1, GCC2, GCFC2, GCN1, GDAP2, GEMIN5, GFPT1, GFPT2, GGA3, GIGYF2, GIPC1, GIT1, GIT2, GJA1, GLI2, GLS, GMEB2, GMPS, GNL1, GOLGA5, GOLIM4, GOLM2, GOLPH3, GOLPH3L, GON4L, GOPC, GORASP1, GOSR2, GPALPP1, GPATCH11, GPATCH8, GPHN, GPR155, GPR39, GPRASP2, GPRIN1, GRAMD1B, GRAMD2B, GRAMD4, GRK2, GRSF1, GRWD1, GSDME, GSK3B, GTF2E2, GTF2F1, GTF2H1, GTF2I, GTF3A, GTF3C1, GTF3C4, GTSE1, GVQW3, H1-2, H1-3, H1-4, H1-5, H3-3A, H4C9, HABP4, HAUS8, HCFC1, HDAC3, HDAC4, HDAC6, HDAC7, HDGF, HDGFL2, HDLBP, HEATR1, HEATR6, HECW2, HELZ2, HERC1, HERC2, HEXA, HIC1, HIRIP3, HIVEP1, HIVEP2, HJURP, HLA-A, HLA-C, HLTF, HM13, HMBS, HMGA1, HMGB1, HMGB2, HMGCR, HMGCS1, HMGN1, HMGN3, HMGN4, HMGXB4, HMMR, HNRNPA0, HNRNPA1, HNRNPA2B1, HNRNPA3, HNRNPAB, HNRNPC, HNRNPD, HNRNPH1, HNRNPK, HNRNPL, HNRNPLL, HNRNPM, HNRNPR, HNRNPU, HNRNPUL1, HNRNPUL2, HOMEZ, HOXC4, HP1BP3, HRH1, HS1BP3, HSD17B4, HSF1, HSP90AA1, HSP90AB1, HSPA4L, HSPB1, HTATSF1, HTT, HUWE1, HYCC2, HYDIN, IBTK, ICE1, ICE2, IFI16, IFITM3, IFT22, IGF2R, IGFBP3, IL1RAP, IMMT, IMPA1, INCENP, ING5, INO80B, INO80C, INO80E, INPP5J, INPPL1, INTS1, INTS10, INTS12, INTS15, INTU, IQCE, IQGAP1, IQGAP3, IQSEC1, IQSEC2, IRAK4, IRF2BP1, IRF2BP2, IRF3, IRGQ, IRS1, IRS2, ITGA4, ITGA5, ITGA6, ITGB1, ITGB5, ITPKC, ITPR1, ITPR3, ITPRID2, IWS1, JAGN1, JAM2, JAM3, JCAD, JMJD6, JMY, JPT1, JPT2, JRKL, JUN, JUP, KALRN, KANK2, KAT6A, KATNBL1, KCNMA1, KCNQ5, KCTD10, KCTD12, KCTD4, KDM1A, KDM1B, KDM2A, KDM2B, KDM3B, KDM5A, KDM6A, KDM6B, KHNYN, KHSRP, KIAA0232, KIAA0319L, KIAA1143, KIAA1217, KIAA1328, KIAA1549L, KIAA1671, KIDINS220, KIF13A, KIF13B, KIF14, KIF15, KIF18B, KIF1B, KIF1C, KIF20A, KIF20B, KIF23, KIF24, KIF26B, KIF2A, KIF2C, KIF4A, KIF7, KIFC1, KIN, KIRREL1, KLC1, KLC2, KMT2B, KMT2D, KNL1, KNOP1, KPNA2, KPNA3, KRI1, KRT33B, KTI12, KTN1, LAMP1, LARP1, LARP4, LARP6, LARP7, LASP1, LAYN, LBR, LCOR, LDB2, LDLRAP1, LEMD2, LEMD3, LENG8, LEO1, LHX9, LIG1, LIG3, LIMA1, LIMD1, LIN54, LIPE, LMBRD1, LMNA, LMNB1, LMNB2, LMO7, LNPEP, LNPK, LPGAT1, LPIN1, LPIN2, LPP, LPXN, LRBA, LRCH1, LRCH4, LRP1, LRRC41, LRRC42, LRRC47, LRRFIP1, LRRFIP2, LRWD1, LSM1, LSM14A, LSM14B, LTN1, LTV1, LUC7L3, LUZP1, LYAR, LYSMD1, LYSMD3, MACF1, MACIR, MACROH2A1, MADD, MAF1, MAFG, MAGEA10, MAGEC1, MAGEC2, MAGED2, MAK16, MAML2, MAML3, MAMLD1, MANBAL, MAP1A, MAP1B, MAP1S, MAP2, MAP2K2, MAP2K4, MAP3K11, MAP3K3, MAP4, MAP4K4, MAP7D1, MAPK1, MAPK3, MAPK6, MAPK7, MAPKAPK2, MAPKBP1, MAPRE1, MARCHF7, MARCKS, MARCKSL1, MARK2, MARK3, MARS1, MAST1, MAST2, MAST3, MAST4, MAT2A, MATR3, MAVS, MAZ, MBD1, MBD2, MBOAT2, MBP, MCAM, MCM3, MCM4, MCM6, MCM9, MCMBP, MCPH1, MDC1, MDFIC, MECOM, MECP2, MED1, MED12, MED13, MED26, MED8, MEF2A, MEF2D, MEPCE, MET, METAP2, METTL3, MEX3C, MFAP1, MFF, MGA, MGLL, MIA3, MICAL1, MICAL2, MICAL3, MICALL1, MICALL2, MIER1, MIER3, MIGA1, MINK1, MIOS, MIS18BP1, MKI67, MKNK1, MLF1, MLF2, MLH1, MLKL, MLLT1, MME, MON2, MORC2, MORC3, MORF4L2, MPDZ, MPHOSPH10, MPHOSPH8, MPP1, MPP2, MPRIP, MPZL1, MRC2, MRE11, MRGBP, MRPL15, MRTFA, MSANTD2, MSH6, MSL1, MSL2, MSL3, MTA1, MTCL1, MTCL2, MTDH, MTF1, MTFR1, MTM1, MTMR12, MTMR3, MTMR4, MTSS2, MVB12A, MXRA7, MYBBP1A, MYBL1, MYBL2, MYCBP2, MYD88, MYH10, MYH9, MYL6, MYLK, MYO10, MYO18A, MYO19, MYO1C, MYO5A, MYO9A, MYO9B, MYOF, MZT2B, N4BP3, NAA10, NAA35, NAA80, NAB1, NAB2, NACAD, NACC1, NADK, NAF1, NAP1L4, NASP, NAT10, NAV1, NAV2, NAV3, NBEA, NBEAL2, NBN, NBPF1, NCAPG, NCAPH, NCAPH2, NCBP1, NCBP3, NCK1, NCKAP5L, NCOA2, NCOA5, NCOA7, NCOR1, NCOR2, NDC1, NDC80, NDE1, NDRG1, NDUFAF1, NECTIN2, NECTIN3, NEDD1, NEDD4, NEDD4L, NEK1, NEK4, NEK9, NELFA, NELFB, NELFE, NEMP1, NES, NETO1, NEU3, NEXN, NFAT5, NFATC2, NFATC2IP, NFATC3, NFATC4, NFIA, NFIB, NFIC, NFIL3, NFKB1, NFKB2, NFKBIE, NFX1, NGRN, NHEJ1, NHERF1, NHERF2, NHS, NHSL3, NIBAN1, NIBAN2, NIFK, NIPBL, NKIRAS2, NKRF, NKTR, NME2, NMNAT1, NOB1, NOC2L, NOL12, NOL4L, NOL6, NOL7, NOL8, NOLC1, NOM1, NONO, NOP14, NOP2, NOP56, NOP58, NOP9, NOPCHAP1, NOSIP, NOTCH2, NOTCH3, NPM1, NR3C1, NRBP1, NRBP2, NRDC, NRP1, NRP2, NRSN2, NSD2, NSF, NSFL1C, NSUN2, NT5C2, NUAK1, NUCKS1, NUCLEOLIN, NUF2, NUFIP1, NUFIP2, NUMA1, NUMB, NUP107, NUP153, NUP214, NUP35, NUP42, NUP50, NUP98, NUSAP1, OBI1, OCIAD1, OCLN, ODF2, OFD1, OGDH, OGFR, OIP5, OPTN, OR10A4, ORC1, ORC2, ORC3, OSBP, OSBPL11, OSBPL1A, OSBPL3, OSBPL6, OSBPL7, OSBPL8, OSTF1, OSTM1, OTUD4, OTUD7B, OXA1L, OXSR1, P3H1, P4HA1, PA2G4, PACS2, PACSIN2, PAGR1, PAICS, PAK1, PAK1IP1, PAK2, PAK4, PALB2, PALLD, PALM, PALM2AKAP2, PAM, PANK4, PANX1, PAPOLA, PARD3, PARD3B, PARN, PARP1, PARP14, PARP2, PARP4, PATZ1, PAXX, PBK, PCBP1, PCBP2, PCDH10, PCDH7, PCDH9, PCF11, PCIF1, PCM1, PCNP, PCNT, PCNX1, PCNX3, PDAP1, PDCD11, PDCD6IP, PDCL, PDE1C, PDE3A, PDE4D, PDGFRA, PDGFRB, PDHA1, PDIA6, PDLIM4, PDLIM5, PDLIM7, PDS5B, PDZD8, PDZRN3, PEAK1, PER1, PEX16, PFDN4, PFDN5, PFKFB3, PGBD1, PGM1, PGRMC1, PGRMC2, PHACTR2, PHACTR4, PHAX, PHC1, PHC3, PHF13, PHF14, PHF2, PHF20, PHF20L1, PHF3, PHKB, PHLDA2, PHLDB1, PHLDB2, PHLDB3, PHRF1, PI4KA, PI4KB, PIBF1, PICALM, PIEZO1, PIGB, PIK3C2A, PIK3R2, PIKFYVE, PIMREG, PIP5K1A, PJA1, PJA2, PKD2, PKMYT1, PKN1, PKN2, PKN3, PLA2G4A, PLCD1, PLCG1, PLD1, PLEC, PLEKHA1, PLEKHA3, PLEKHA4, PLEKHA5, PLEKHG2, PLEKHG3, PLEKHH2, PLEKHM1, PLEKHM2, PLEKHO1, PLIN2, PLIN3, PLK1, PLK4, PLPP6, PLXDC2, PLXNA1, PLXNB2, PMF1-BGLAP, PML, PMS2, PNISR, PNMA8A, PNN, PNPLA2, PNPLA6, PNPLA8, PODXL, POGZ, POLD3, POLDIP2, POLDIP3, POLI, POLR1A, POLR1E, POLR1F, POLR1G, POLR3C, POLR3G, POM121, POP1, PPFIA1, PPFIBP1, PPFIBP2, PPHLN1, PPID, PPIE, PPIG, PPIP5K2, PPL, PPM1B, PPM1G, PPME1, PPP1R10, PPP1R11, PPP1R12A, PPP1R12B, PPP1R13L, PPP1R18, PPP1R37, PPP1R3G, PPP1R7, PPP1R9B, PPP2R3A, PPP2R5C, PPP3CA, PPP3CB, PPP3CC, PPP4R1, PPP4R2, PPP6R3, PPRC1, PRAG1, PRC1, PRCC, PRDM2, PRDM8, PRDX1, PRDX3, PRDX6, PRKAA1, PRKAB1, PRKACA, PRKAR1A, PRKAR2A, PRKAR2B, PRKCA, PRKCD, PRKCE, PRKD2, PRKG1, PRKRA, PRP4K, PRPF3, PRPF31, PRPF38A, PRPF4, PRPF40A, PRPSAP2, PRR11, PRR12, PRR14, PRRC1, PRRC2A, PRRC2B, PRRC2C, PRRT3, PRRX1, PSD3, PSEN1, PSIP1, PSMC4, PSMC5, PSMD14, PSME3IP1, PTBP1, PTDSS1, PTPDC1, PTPN1, PTPN11, PTPN12, PTPN14, PTPN2, PTPN23, PTPN3, PTPN4, PTPRB, PTPRJ, PTRH2, PUM1, PVR, PWWP2A, PWWP2B, PXDN, PXN, PYM1, QSER1, RAB10, RAB11A, RAB11FIP1, RAB11FIP5, RAB13, RAB23, RAB31, RAB3GAP1, RAB3GAP2, RAB3IP, RAB5B, RABEP1, RABGAP1, RABGAP1L, RABL6, RACGAP1, RAD18, RAD21, RAD50, RAD51AP1, RAD54B, RAD54L, RAD54L2, RADIL, RAF1, RAI1, RAI14, RALB, RALGAPA1, RALGAPA2, RALGPS2, RALY, RAMAC, RAN, RANBP2, RANBP3, RANBP9, RANGAP1, RAPGEF1, RAPGEF2, RAPGEF6, RAPH1, RASA1, RASA2, RASA3, RASAL2, RASSF8, RAVER1, RB1, RB1CC1, RBBP5, RBBP6, RBBP8, RBFOX2, RBL1, RBL2, RBM10, RBM14, RBM15, RBM19, RBM22, RBM25, RBM26, RBM27, RBM3, RBM34, RBM39, RBM41, RBM5, RBMX, RBSN, RC3H1, RCN1, RCOR3, RECQL, RECQL5, RELB, RELCH, RELL1, REPS1, REPS2, RESF1, RETREG2, REV1, REXO1, RFC1, RFC2, RFC4, RFX1, RFX5, RGL1, RGPD2, RGS19, RHBDF1, RHBDF2, RHOG, RHPN2, RICTOR, RIF1, RIN1, RIN2, RIOK1, RIOK2, RIPK2, RIPOR1, RMDN3, RMI1, RNASEH2B, RNF14, RNF169, RNF181, RNF2, RNF20, RNF213, RNF214, RNF4, RNFT2, RNH1, RNMT, ROBO1, ROCK1, RP2, RPA1, RPA2, RPAP3, RPL19, RPL21, RPL24, RPL27A, RPL34, RPL37, RPL4, RPLP0, RPLP2, RPRD1B, RPRD2, RPS13, RPS19BP1, RPS2, RPS26, RPS28, RPS3A, RPS6, RPS6KA1, RPS6KA3, RPS6KA4, RPS6KA6, RPS6KB1, RPS6KC1, RPS7, RPS9, RRAGC, RRBP1, RREB1, RRM2, RRN3, RRP12, RRP1B, RRP36, RRP8, RSF1, RSL1D1, RTEL1, RTF1, RTF2, RTN4, RUFY1, RUFY2, RUFY3, RUSC2, S100A3, S100PBP, SACK1G, SACS, SAFB2, SAMD14, SAMD4A, SAMHD1, SAP30BP, SAR1A, SARM1, SARNP, SARS1, SART1, SBF1, SBF2, SBNO1, SCAF1, SCAF11, SCAMP2, SCAMP3, SCAMP4, SCAPER, SCARF2, SCD, SCG2, SCML2, SCRIB, SCYL3, SDC2, SDC3, SDF4, SEC16A, SEC22B, SEC23IP, SEC61B, SEC61G, SEC62, SEL1L, SELENOS, SELENOT, SEMA4C, SENP1, SENP3, SENP6, SEPTIN10, SEPTIN2, SEPTIN6, SEPTIN7, SEPTIN9, SERBP1, SERF2, SERPINH1, SET, SETD1B, SETD2, SETD3, SETX, SF1, SF3B1, SF3B2, SFPQ, SFT2D2, SGCB, SGO1, SGO2, SH3BP1, SH3BP2, SH3D19, SH3GL1, SH3KBP1, SH3PXD2A, SH3PXD2B, SH3RF1, SHARPIN, SHB, SHCBP1, SHKBP1, SHOC2, SHROOM1, SHROOM3, SHROOM4, SHTN1, SIK2, SIPA1L1, SIPA1L3, SIRT1, SKIC2, SLAIN2, SLBP, SLC12A2, SLC12A4, SLC16A1, SLC16A7, SLC17A5, SLC19A1, SLC25A46, SLC2A1, SLC2A10, SLC30A1, SLC33A1, SLC38A1, SLC38A10, SLC38A2, SLC39A6, SLC39A7, SLC41A1, SLC44A2, SLC4A1AP, SLC4A7, SLC4A8, SLC6A15, SLC7A11, SLC9A1, SLC9A7, SLC9B2, SLF2, SLIRP, SLITRK5, SLK, SLTM, SLU7, SLX4, SLX4IP, SMAD1, SMAD5, SMARCA1, SMARCA2, SMARCA4, SMARCA5, SMARCAD1, SMARCD2, SMC1A, SMC3, SMC4, SMC5, SMCHD1, SMCR8, SMG6, SMIM1, SMIM13, SMNDC1, SMO, SMPD4, SMTN, SNAP23, SNAPC4, SNAPC5, SNAPIN, SNIP1, SNRK, SNRNP200, SNRNP27, SNRNP70, SNRPA, SNRPA1, SNRPB2, SNRPD2, SNTB2, SNW1, SNX17, SNX19, SNX29, SNX33, SNX9, SOAT1, SON, SORT1, SOS2, SOWAHC, SOX5, SP1, SP100, SP110, SPAG5, SPAG9, SPATA12, SPATS2, SPATS2L, SPCS1, SPDL1, SPECC1, SPECC1L, SPEN, SPHK1, SPICE1, SPIN1, SPINDOC, SPIRE1, SPRY1, SPRY2, SPRY4, SPTAN1, SPTBN1, SPTY2D1, SQSTM1, SRC, SRCAP, SREBF1, SRFBP1, SRGAP2, SRI, SRP19, SRP72, SRRM1, SRRM2, SRRT, SRSF2, SRSF5, SRSF6, SRSF7, SRSF9, SRXN1, SSB, SSH1, SSH2, SSH3, SSRP1, ST13, STAC, STAM2, STARD13, STAT3, STAT5A, STAU1, STIM1, STING1, STIP1, STK10, STK11, STK11IP, STK17A, STK38, STMN1, STOM, STOML1, STRIP2, STRN3, STT3B, STUB1, STX17, STX18, STX4, STX5, STX6, STX7, STXBP5, STYX, SUB1, SUDS3, SUGP1, SUGP2, SUGT1, SUN1, SUN2, SUPT16H, SUPT20H, SUPT5H, SUPT6H, SURF2, SURF6, SV2A, SVIL, SYDE1, SYMPK, SYNE1, SYNE3, SYNJ1, SYNJ2, SYNM, SYNPO, SYNPO2, SYNRG, SYT11, SYTL5, SZRD1, SZT2, TACC1, TACC2, TAF2, TAF9B, TAGLN, TAGLN2, TANC1, TANC2, TANK, TAOK1, TAOK2, TAP1, TAPT1, TASOR, TASOR2, TBC1D10B, TBC1D12, TBC1D15, TBC1D16, TBC1D17, TBC1D22B, TBC1D23, TBC1D24, TBC1D4, TBC1D5, TBC1D9, TBC1D9B, TBCK, TBX2, TBX5, TCEA1, TCF12, TCF20, TCF25, TCF3, TCF4, TCOF1, TDP1, TEAD3, TEPSIN, TERF1, TERF2IP, TEX2, TFCP2, TFE3, TFEB, TFIP11, TFPI, TFPT, TGFBR2, TGOLN2, THADA, THAP4, THRAP3, THSD1, THUMPD1, THUMPD3, THYN1, TIAL1, TIAM2, TICRR, TIMELESS, TIMM44, TIMMDC1, TJAP1, TJP1, TJP2, TLK1, TLK2, TLN1, TMA16, TMED8, TMEM11, TMEM115, TMEM119, TMEM131L, TMEM154, TMEM160, TMEM17, TMEM200A, TMEM230, TMEM237, TMEM245, TMEM26, TMEM35B, TMEM43, TMEM51, TMEM67, TMEM87B, TMEM94, TMF1, TMPO, TMSB4X, TMX1, TMX2, TNC, TNFRSF11A, TNIK, TNIP1, TNRC18, TNRC6A, TNRC6C, TNS1, TNS2, TNS3, TOB1, TOM1, TOM1L1, TOMM34, TOP1, TOP2A, TOP2B, TOPBP1, TOR1AIP1, TOR4A, TP53, TP53BP1, TP53BP2, TP53I13, TPD52, TPD52L2, TPI1, TPPP3, TPR, TPRN, TPX2, TRA2B, TRAF1, TRAF4, TRAM2, TRAPPC12, TRAPPC14, TRAPPC8, TRIM16, TRIM2, TRIM22, TRIM24, TRIM28, TRIM3, TRIM33, TRIM37, TRIM41, TRIO, TRIP10, TRIP11, TRIP12, TRIP4, TRMT2A, TRPS1, TRPV1, TSC1, TSC2, TSC22D4, TSEN34, TSFM, TSLIG2, TSPYL5, TSR3, TTC28, TTC7B, TTF1, TTF2, TTK, TTYH3, TUBGCP6, TUT1, TWF1, TWIST1, TXLNA, TYK2, U2SURP, UBA1, UBA2, UBAP2, UBAP2L, UBASH3B, UBE2F, UBE2O, UBE3A, UBE4B, UBL7, UBN1, UBN2, UBR4, UBR5, UBR7, UBTF, UBXN1, UBXN4, UBXN7, UFD1, UHRF1, UHRF2, UIMC1, ULK2, UMPS, UNG, UQCRH, URI1, USP1, USP14, USP15, USP20, USP24, USP28, USP36, USP5, USP9X, USPL1, UTP14A, UTP18, UTP23, UTP6, UVRAG, VAMP4, VAPA, VAPB, VASP, VCL, VCP, VEPH1, VEZF1, VEZT, VGLL4, VIM, VIPAS39, VIRMA, VPS13B, VPS13C, VPS13D, VPS26A, VPS35L, VPS37A, VPS4B, VPS50, VPS51, VPS53, VPS72, VRK3, WAC, WASF1, WASF2, WASHC2A, WASHC2C, WASHC4, WASL, WBP11, WBP4, WDCP, WDFY3, WDHD1, WDR11, WDR20, WDR33, WDR43, WDR44, WDR55, WDR62, WDR7, WDR72, WDR75, WDR89, WDR91, WEE1, WFS1, WIPF1, WIPF2, WIZ, WNK1, WRAP53, WRNIP1, WWTR1, XPC, XPO1, XPO6, XRCC1, XRCC6, XRN1, XRN2, YAP1, YBX1, YEATS2, YES1, YJU2B, YKT6, YLPM1, YTHDF2, YTHDF3, YY1AP1, ZBTB20, ZBTB21, ZBTB35, ZBTB38, ZBTB5, ZBTB7A, ZC3H11A, ZC3H13, ZC3H14, ZC3H15, ZC3H18, ZC3H4, ZC3H8, ZC3HAV1, ZC3HAV1L, ZC3HC1, ZCCHC24, ZCCHC8, ZCCHC9, ZCRB1, ZDHHC20, ZDHHC5, ZDHHC8, ZEB1, ZFAND1, ZFAND3, ZFC3H1, ZFHX4, ZFP36, ZFP36L2, ZFP64, ZFP91, ZGPAT, ZHX1, ZHX3, ZKSCAN1, ZMYM2, ZMYM4, ZMYND8, ZNF106, ZNF148, ZNF180, ZNF185, ZNF217, ZNF22, ZNF24, ZNF280C, ZNF281, ZNF292, ZNF318, ZNF320, ZNF385D, ZNF407, ZNF408, ZNF451, ZNF462, ZNF48, ZNF507, ZNF521, ZNF576, ZNF579, ZNF592, ZNF597, ZNF598, ZNF608, ZNF609, ZNF638, ZNF639, ZNF644, ZNF660, ZNF668, ZNF672, ZNF687, ZNF765, ZNF768, ZNF773, ZNF787, ZNF800, ZNF808, ZNF830, ZNRF2, ZRANB2, ZSWIM8, ZYX
